Paper: PMC8515898
Gene lists read by software from the paper's tables and supplementary files (Rummagene). Names were converted to human gene symbols, whatever the organism studied; row order is not kept.

Column: Table_1.docx-1-Genes
Caption: 1,200 patients were included in the study. The patients’ clinical information is given in **Supplementary Table 1**  Click here for additional data file
Genes (33): CASP3, IL18, NLRP1, ELANE, GPX4, NOD2, GSDMB, NLRC4, CASP9, PYCARD, AIM2, NLRP7, CASP8, NLRP6, CASP4, TIRAP, PRKACA, CASP1, CASP6, IL1B, NOD1, IL6, PLCG1, TNF, NLRP2, GSDMC, SCAF11, PJVK, GSDME, CASP5, GSDMA, NLRP3, GSDMD

Column: Table_1.docx-2-id
Caption: 1,200 patients were included in the study. The patients’ clinical information is given in **Supplementary Table 1**  Click here for additional data file
Genes (29): NLRP1, ELANE, CASP5, GSDMC, GSDMB, NLRP7, CASP1, CASP3, IL1B, IL18, CASP9, NLRC4, NOD2, TIRAP, PLCG1, SCAF11, NLRP3, GSDMD, TNF, PYCARD, CASP4, CASP6, NLRP6, CASP8, GPX4, PRKACA, NLRP2, IL6, NOD1

Column: Table_1.docx-2-id_1
Caption: 1,200 patients were included in the study. The patients’ clinical information is given in **Supplementary Table 1**  Click here for additional data file
Genes (28): GSDMD, NLRP6, CASP3, GSDMC, CASP6, IL1B, ELANE, NLRP7, GSDMB, PYCARD, NLRP3, CASP8, TIRAP, NOD1, IL18, PRKACA, NLRP2, NOD2, GPX4, PLCG1, IL6, CASP9, SCAF11, CASP1, NLRC4, NLRP1, CASP4, CASP5
